Paper: PMC12164120
Gene lists read by software from the paper's tables and supplementary files (Rummagene). Names were converted to human gene symbols, whatever the organism studied; row order is not kept.

Column: 12964_2025_Article_2301.nxml-Table_2-Gene
Genes (15): IFNA1, ERBB2, TIMP2, PECAM1, IL6, MMP9, HIF1A, TGFB1, TNF, NOTCH1, TGFBR1, MMP2, TIMP3, VEGFA, IL1B
